Paper: PMC12224112
Gene lists read by software from the paper's tables and supplementary files (Rummagene). Names were converted to human gene symbols, whatever the organism studied; row order is not kept.

Column: ao5c03501_si_001.pdf-3-Carbons
Genes (7): C2 C3 C4A C5 C6 C7 C9
